Paper: PMC7589231
Gene lists read by software from the paper's tables and supplementary files (Rummagene). Names were converted to human gene symbols, whatever the organism studied; row order is not kept.

Column: PATH-252-88-s001.docx-0-Target
Caption: Supplementary materials and methods  Click here for additional data file
Genes (22): COL4A1 COL4A3 COL4A4 COL4A5 COL6A1 COL6A2 COL8A1 GAPDH IGFBP5 LAMA5 LMX1B MMP2 PODXL RHOD SEMA5A SEMA6A SERPINE1 SYNPO THBS1 VEGFA WNT10A WNT2B
